Paper: PMC6522708
Gene lists read by software from the paper's tables and supplementary files (Rummagene). Names were converted to human gene symbols, whatever the organism studied; row order is not kept.

Column: bsr-39-bsr20182109.nxml--Gene
Caption: As shown in **Table 1**  The potential targets information on cancerE2F1FOSIFNGIL2IL4RIL2RATGFB1CDK4CCND1CDKN1ATP53RELA
Genes (12): CDKN1A, RELA, CCND1, IL2, FOS, TGFB1, E2F1, IL4R, CDK4, IL2RA, TP53, IFNG
